Gene lists read by software from the paper's tables and supplementary files (Rummagene). Names were converted to human gene symbols, whatever the organism studied; row order is not kept.

Genes (18): CNTN4, ARID1B, GABRB3, HSP90AB1, EEF2, ASH1L, SETD5, CHD8, KATNAL2, ASXL3, PTEN, ADNP, KMT5B, MET, CHD2, CNTNAP2, DYRK1A, POGZ
Column: leung_etal_sup_tables-s1-s9_ddad002.xlsx-Supplementary_Table_S3_Primers-Supplementary_Table_S3_Primers_utilized_for_QPCR_experiments
Caption: reads, allowing for both downstream differential gene expression and DTU analysis (Fig. 1B and **Supplementary Material, Table S1**)  Click here for additional data file

Genes (1903): AGPS, UFD1, C1orf174, RASSF2, PPWD1, RNF214, NFIB, PLXNB1, PRPF38B, VOPP1, CIC, NCAPD2, GPC2, EIF3E, PHC2, ADSS2, SMARCD1, C6orf136, SGSM2, RPL7A, RPL31, RNF114, RPL8, DALRD3, TMEM59, CDK5RAP2, RARS2, UBTF, PKD1, MYH10, ARHGAP19, LTA4H, RPS18, CERK, TM9SF4, HSPA5, PTPRZ1, PHF5A, BCL2L2-PABPN1, PALM, SAMD14, ZFAND1, SIDT2, TOP2B, ZMIZ2, LMNA, KLHL23, CLSTN1, FLII, CARS1, MTCH1, JAM2, RNASEK, EIF2D, EEF1G, CFL1, RPL17, GGA1, SSBP3, PARP6, NIPSNAP2, KLC1, SUPT16H, NPLOC4, RSL1D1, NSUN6, PRRC2B, HMGN3, RPL27, MTA3, EPB41L4A, PREX1, KIF1A, SSR3, CEP164, NDUFS7, ISYNA1, RNF157, WTAP, MARK2, NDUFV2, NDRG4, CACNG7, PCDH10, KDM6B, PLRG1, MRPL9, ALDOA, FDPS, TAX1BP1, OSBPL2, LCMT1, RPS29, NSMCE2, CCDC136, DDX11, NDUFS2, FNBP1L, LARP1, RALGDS, FBXW5, ITFG1, EHBP1, MAPK8IP2, SLC1A3, KARS1, SLTM, SETD5, CCNL1, UQCRB, NECAB2, MAP2, FMNL2, CTNND1, PPDPF, TMEM259, PNISR, HOOK2, PRPF40A, RPL18, ERG28, NDUFV1, TTC3, RPS21, HNRNPUL1, SEL1L3, NUDCD2, PRDX6, MTFR1, NEURL4, NECAP1, VPS72, SF3B2, RAB1A, YBX3, BRAT1, HMG20B, SNAPC2, GSK3B, PPP1R11, MAGED1, CACNA1H, TIMELESS, ARFGAP1, CSPG5, TRA2A, LRIG2, MTOR, IWS1, DENND5A, ITCH, FAU, IRX2, ECT2, NONO, RNF146, EEF1A2, NBR1, ZNF692, PSMD11, CCT7, BRSK1, ANXA5, RDH11, BBIP1, GLDC, SYNCRIP, HTRA2, ARHGAP39, GPI, NUMA1, AP2M1, PPIL3, BIVM, INSIG2, DLST, TIMM50, CLASRP, UBC, BEX1, COPG1, JPT1, GUK1, COX4I1, STK25, VANGL2, MXI1, APEH, NDUFB9, SPPL2B, SGPL1, POLR2G, NME2, VCL, PHC3, MARK4, MDH2, SUMO3, NRBP2, RAPGEF2, LUC7L, ATAT1, HSP90AA1, CCNG1, KANSL2, TMEM245, TIMP2, ZC3H11A, GSTA4, INTS8, HERC1, USP5, RAF1, INTS1, BAX, BTF3L4, GNPAT, GRSF1, ATF2, ASPSCR1, YES1, GGA3, HNRNPK, RPS28, UBR5, ING4, MORN2, TECR, GNB1, DYNC1H1, SAFB, RPS10-NUDT3, ZNF146, KIF5C, SLC25A22, NUDT12, SGTA, ACAA2, DNM1, PDIA6, TLE3, NASP, DKC1, OXSR1, UNC119, BNIP3L, SKP1, MCM7, CNBP, TMTC4, VCF2, PRPF8, MTURN, ELMOD2, RB1, DCTN2, TCF25, ANXA2, NELL2, AGFG1, RPRD1A, LRRC49, UBXN2B, MTDH, CCT3, BOC, CROCC, STX1B, CDC42BPB, BUD23, CSDE1, POMGNT1, HES6, MRPS34, UBE2V1, AKT1, DLGAP5, CASC3, TDRKH, SMAP2, SCG3, GLI3, KHDRBS1, TCF7L2, RTCB, WDR41, PTPN11, GID8, NOP53, MAGOH, GOLIM4, FAT1, SAR1A, ATP5F1A, TMF1, PTGES3, IGF2BP2, WDR82, TRAF4, ESS2, RAD23B, CNN2, ATXN2L, PLXNB2, MED24, PAFAH1B2, PBK, MADD, CLTC, ECHDC1, MCTS1, TNIP1, LAMTOR5, DPF1, NEO1, USP8, MRPL24, RPS11, P4HA1, TTLL1, RPP30, XBP1, FAM162A, ACAP3, SNX3, PPP6R2, UBR2, RPL36, KRTCAP2, CLEC2D, CPNE1, ISY1, CHCHD7, AEBP2, CHD3, MEGF10, JAK1, HBP1, MVD, TXNRD1, NCBP3, MPI, RPS12, SF3A3, RAI14, TMCO1, ARHGEF40, ENSA, DST, MARCHF6, ROCK2, SYNE1, RND2, MARK3, RASSF4, CHD9, DYNC2I2, PLK4, ASAH1, PRPF40B, HPF1, PCDH18, NUDT9, WASHC5, RNF126, ATP5MK, KDM1A, CRABP1, IL4I1, BSCL2, PCMTD2, SH3GLB2, GOT2, EIF4G3, EIF5B, TFG, PABPN1, BPTF, G3BP1, SLC4A2, ERAP1, CERCAM, TMEM43, ADNP2, UNC45A, MAPT, KIF1B, BTAF1, EIF3K, FAM184A, HELZ, MRPS26, LAPTM4B, NUCB1, PPP1R12C, PPP5C, SNRPA, CTDNEP1, HNRNPF, ABCD4, MPHOSPH6, SNURF, RPL12, GATAD2A, RAB1B, USP10, ACTR3, SMG9, PIK3C2B, FBXO3, DAAM1, H2AZ1, CRB2, AFF4, DLG4, WDR54, SDHC, DDX39B, PRDX2, DNMT3A, BRWD3, CDC42SE1, NINL, OSTC, G6PD, CNIH2, NAXE, KXD1, CACNA2D2, OTUD5, VLDLR, LSM8, EPHA7, HOOK3, APLP2, SMARCB1, TP53BP2, RPL29, DNAJC24, SLC6A8, SESN3, CAND1, NDUFB1, PTPN12, CHD2, TMEM141, MAPK3, MAN2A2, SRRM1, HABP4, COL1A2, CPSF1, PIAS1, SEMA6B, RBBP5, DHCR7, METTL14, QRICH1, CZIB, ACTN1, C9orf72, RNF220, PCM1, TRAK1, G3BP2, EPB41L2, NECTIN3, RPS13, ZNF532, UBE2H, NDRG2, VCP, MAP4K4, B4GALT4, SPTAN1, MAST1, ATF1, WDR26, HDGFL3, CTSL, HDAC9, LARS1, TMEM59L, XRN2, NTPCR, CNOT12, MFSD2B, TM9SF3, CLASP2, ZMYM2, GDPD2, BCCIP, BCL7C, USF1, SNX19, OSBPL5, ZBED6, ZFAND2B, TBC1D9B, ACTR1B, AFG2B, ATP5MF, HMGA1, RBSN, BCL7A, TRIP12, RAP1GAP, RAD52, ANKRD13A, TACC3, KANSL1, ADGRL1, GOLGA3, NEIL2, AGAP3, CALM2, PPP1R12A, NOVA1, SDCBP, SP2, PFKM, SCARB2, CS, EMC2, KIF2A, DPM1, TSPAN18, SF1, NOTCH3, ENY2, TNRC18, DOT1L, RPL15, WDR46, MAD2L2, LONP1, KIFC1, RPS15A, ARPC4-TTLL3, BMPR1B, PGAP6, ALDOC, ATP13A2, DCX, DCUN1D1, PAN2, HNRNPDL, IARS1, HNRNPH3, SEMA5B, SBF1, EMC4, MAPRE3, RPL19, NUP98, DOCK7, LAMA1, JKAMP, SETDB1, OCIAD1, UNC50, PSMD13, SMC4, ABCF1, SAT2, FAM193B, PSMB2, HERPUD2, CCNC, SUGP1, VIM, COL6A1, USP32, ITGA7, LAS1L, RPL34, TRIO, MSL1, UBXN6, RACK1, OSGEP, RAB7A, SMO, TRAFD1, FMC1-LUC7L2, TMEM69, SESTD1, PEA15, SARS1, LZTR1, ADGRL3, NFYC, DYNLT2B, GPS1, TMEM256, SART1, GLA, RPL13A, MYBL2, MTHFD2, BTF3, AGRN, TRIM24, RPS25, SRPK2, RPL28, NT5C2, TBCE, NRM, COPG2, IFI27L1, DERPC, PPP4R3B, ATF7, CAMK2D, KLC4, FARP1, WNK3, NKTR, MMADHC, STRN4, ADA2, TSR1, URM1, SEC23B, DLG1, NCOR1, SELENOW, MLX, PNRC2, IGBP1, SCCPDH, CSTF1, CNOT6, ENTPD6, MATR3, WSB1, PACRGL, PTN, HBS1L, EIF4G1, HINT3, ERO1A, EEF1D, FCF1, HSPB1, NELFCD, SUV39H2, NARF, TRH, ERCC1, COX7C, ZSWIM6, SRSF11, CEP170, BEX3, PELI1, RAB10, NDUFS8, SENP2, CCDC93, EIF3H, PIGT, FAM20B, DPY19L3, MLLT10, RAB11FIP3, BAG6, PIAS4, COL4A2, BIRC6, SNX4, ACTN4, COPB1, WWP1, TDP1, ENO2, NCKAP1, MRPL28, ATP6AP1, OGA, SCAMP3, TMX2, ADSL, PHGDH, ARID4A, CCT4, RAP1B, RABGAP1, RPL26, ATP5MG, SEC61A2, PDZD4, RPL30, HMGN1, TESK1, ATP6V1F, STARD4, DNMT1, FBRSL1, NEDD1, NDUFA3, LDB1, UBQLN1, TCF3, SYNE2, PRMT5, EHMT2, CDH11, RHOT2, RTF1, SAFB2, CTIF, TOMM40, CPSF7, CACNB3, GBF1, OS9, CDC25B, LRP1, MCF2L, SS18L1, CYB5R3, CCDC82, APEX1, FUZ, C12orf57, IK, NFATC4, COX7A2, RNF40, GNL1, STK36, MZT2A, GTF2H4, SEC31A, AP3S1, ABI2, RPL3, RCN1, LMTK3, AGPAT5, ILK, SLX9, RAC1, STARD10, EMC1, URI1, HK2, SMG5, UBXN7, SMDT1, CCT5, RNPEP, RPLP2, MAP4, PTK2, NIPBL, NOLC1, RPS2, TUBG1, SLC30A9, EIF2B5, DICER1, HSF1, AP3D1, ATP2C1, SNAPIN, FXYD6, EIF3L, TBC1D17, MICAL1, FUS, ITPA, PPP2R3C, LDLR, ATP5MC3, PCGF3, MIB1, DPYSL3, NRCAM, DPYSL5, CDS2, GNPDA1, CEP250, PAK4, MKNK2, CNOT2, CBFB, RPAIN, STRADA, ST3GAL3, SC5D, PDCD5, FBXO38, HTT, CPAP, CSNK1G2, RBFOX2, WBP2, SEPTIN2, BRD2, EDF1, GMPPA, MSN, NCAPG, KAT8, BBOF1, MAPK12, MARS1, ALDH18A1, CUL7, PCSK4, TNK2, AMPD2, BBS2, NIT2, VPS16, CEP63, MSH5, SLC44A2, TIPRL, ANKFY1, GYG1, ADRM1, AKAP9, VARS1, COMMD7, THYN1, TRAF7, STAT5B, USP21, CIMAP3, PTMS, UBE2Q1, CALD1, HNRNPH1, GRAMD1A, TRMT1, PITPNM1, GAPDH, MAEA, ARL8B, CTNS, ATG9A, NFIA, FUNDC2, HNRNPA3, PSMB3, TRAP1, STX16, DAP3, NACA, CBLB, NSA2, TPX2, RBM3, PAXBP1, ZNF428, PLCG1, CRELD1, MID1, SRSF7, PRPF31, POLE, NGLY1, MDK, PTCH1, TTC19, PRKRA, SDHB, TRPT1, YARS1, USP9X, CLIP2, MLF1, DNAJC11, PON2, DHX9, FASN, MKLN1, CADM4, NPEPL1, NRP2, CLTA, CPSF3, RRBP1, GGNBP2, LLGL1, PABPC1, NOTCH1, RIOK3, PPM1G, CEP57, KMT2C, ZNF33A, ASAP1, BABAM1, PLBD2, DMAC2, EPN1, NCBP2, NFE2L1, RHBDD2, COL4A5, PDLIM7, ELMO2, UXT, SORBS2, ODC1, TMEM94, GTF2H3, PDCD6, UCHL1, DDX6, SYNGAP1, DDX23, MTF2, RPL36A, CTTN, GSK3A, CDK16, AZIN1, SMC3, MSI1, ZSWIM8, SAXO6, EIF6, TCEA2, SPATA6, HIKESHI, NELFA, SOD1, LTBP4, DBF4, KBTBD2, PPP2R2D, ATRAID, HMGN2, EMP3, CENPN, PLD3, YTHDF2, ITGB1, NDUFA10, PKMYT1, SLC2A4RG, RPL36A-HNRNPH2, GALT, FYN, SREBF1, NAA10, CPT1C, FKBP1B, SEPTIN7, BLMH, SNX14, SNX2, MGRN1, AMZ2, AKT2, WDR75, WDR5, B4GALNT4, ADAR, MRPL18, MFN2, EZH2, XPO1, TMX1, SNRPG, CENPH, TUBGCP6, VAT1, NDFIP1, FKBP8, CDK5RAP3, TRIM39-RPP21, LAMA5, SMARCA1, RPL22, DPYSL4, TIMM44, EXOC5, YAP1, AFDN, CLPTM1, TSC2, HIPK1, STMN3, RBM14-RBM4, SHC3, CDKN1C, EIF4B, UBE2D3, ATAD2, PSMD8, UTRN, CABIN1, TFE3, CDC5L, SCNM1, CFAP36, STX7, MYO1B, TMEM106C, BLTP1, MPDZ, RACGAP1, AKR1B1, RWDD4, AIF1L, SIPA1L2, WDR13, RPL17-C18orf32, HSP90B1, DDX41, RSRC2, SCAF4, GULP1, NAA40, SF3A2, CERS5, COL6A2, ALCAM, HSD17B12, TEAD2, CALR, MNMIP1, ELP2, SUMF2, AMOTL1, COMMD6, SLAIN1, IMPDH2, NSD3, NSD2, CPSF2, CDK11A, RPS16, CDK10, ACADM, ILF2, H3-3A, PEBP1, FBXO11, SGIP1, AARS1, AP1G1, SPAG9, GOSR1, RPA2, PRC1, ALKBH5, SMARCE1, FKBP10, ATG4B, BAZ2A, RPP21, COPS6, RHOC, KMT2D, RPS5, PRMT2, TLE5, DHX30, DDHD2, USP14, CIBAR1, SUN2, MDM4, SAP30, CARD8, PAX6, RNPS1, DBNDD2, YBX1, IFTAP, TOMM6, TOX4, RPS24, TAF1D, EBNA1BP2, PHKG2, HSP90AB1, UBXN8, RPL37A, HMGCS1, CSNK2B, COPB2, ITGA6, EBF1, MLF2, ATXN3, ZNF22, ACIN1, KIAA1549, TPTEP2-CSNK1E, PHF21A, ZFPL1, TRIM2, YIPF3, CBX3, NOB1, KNSTRN, NSMF, THBS3, UQCC2, HM13, BCL9, NOC2L, BECN1, L1CAM, IRF3, DCXR, CDC37, SSNA1, ADD1, MLLT11, RNF187, PFKL, PARD3, SUB1, TTLL3, DNAJC8, CES2, CHD4, SSB, RPS14, GATAD1, SND1, TBCB, FSD1, LZTS3, SCAF1, UNK, ELAVL2, MAPK8IP3, SLC25A37, FGFR1, REEP2, COPZ1, RPL38, HSPE1, BCL2L13, PCMT1, NDUFA13, SERF2, MRPS5, MYEF2, METTL23, ANAPC15, DZIP3, UBAC1, PPP4C, SARAF, TICRR, MRTFA, LARP7, FAR1, SNAPC3, RARRES2, PTMA, PPP4R3A, CKB, NISCH, TXLNA, PPME1, BRD8, HEXA, CAD, TMUB2, MRPS11, USP9Y, GRK2, INTS11, SMPD1, CADM3, TPI1, EFTUD2, APLP1, GOLGB1, ASAP3, PHB2, MTMR3, HAUS1, PCGF2, VPS28, NF1, AKR1A1, CCNK, KIAA1549L, RPL10A, GAK, THOC5, EEF1A1, AP3M1, KDM3A, CHID1, CPXM1, CWC15, SRP9, PDCD6IP, INO80B, FGFR2, TAF15, API5, TUBA1A, AKIRIN2, P4HB, FLOT1, NDRG1, VPS41, AHCYL1, CCDC112, RPL35A, PPP6R1, TXNIP, GTF2F1, MAPK7, TPM1, LRBA, TUB, PARP2, GPR108, ATP5PO, KAT2A, PLCD1, ADGRV1, BDH2, ARVCF, NRAS, TNFAIP1, RPS27L, GTPBP1, POLR2E, PIDD1, TMEM170A, MRC2, EIF3F, OSGEPL1, POMT2, ANKRD13B, RBM6, AKTIP, ZDHHC6, CTBP1, WWC2, ROBO1, PSMA7, PHF3, KIF21B, FBXL19, NPRL2, IQSEC1, SPEG, ZNF609, GOLM1, ANK3, AASS, MRPL11, DNALI1, NDUFA6, DLGAP4, GLOD4, R3HDM1, RBBP7, YPEL4, NUP93, FARSA, LMBR1L, NDUFB10, ZXDC, OSBPL1A, PTPRS, EPHB2, NUDC, SMARCD3, PSMA4, PHIP, PAIP1, OST4, GPN3, SYT4, XPOT, ZNF207, RPL37, FAAP20, ARPC3, RPS6, RBPJ, DIS3L2, EIF3G, MATCAP1, THBS2, NCAM1, CLYBL, REEP6, RPS27A, PALLD, HP1BP3, ZMYND8, XPNPEP1, FGFR3, DVL1, TOMM5, NTMT1, RRM1, SERPING1, VRK3, SRRM2, SLIT1, PIN1, WAC, POLD2, CCNY, CCDC34, PQBP1, CELF3, ANKRD10, RABAC1, NUB1, KMT2E, FBN2, RPL5, AQR, MRPL33, MBOAT2, RXRA, EP300, RABL6, ZDHHC9, POLE3, MTREX, INTS10, PSMD4, UPF3A, NPM1, COX7B, MBD4, PCBP2, UBE2N, EIF4G2, MYO5A, LRIG1, RMP64, BANF1, OXA1L, DHX40, CCDC14, RPS19, RAP1A, DLL1, THOC2, AP1S1, LZIC, RANBP2, LIPG, CSRP2, YPEL1, P4HA2, WDR91, SRSF5, ACTG1, CYSTM1, WDR19, CCDC142, TCEAL4, SELENOH, NRDC, QARS1, EPB41, SHMT2, N4BP2L2, SEPTIN8, GOLGA8A, PPIL2, VAMP4, GHITM, SDC3, USP34, XPC, MRTFB, HMGB2, LRRC4B, FBXO44, HNRNPH2, ACLY, FAM204A, LIN7C, CALU, ZNF148, DIP2A, PFDN5, ZNF266, CD46, HUWE1, SET, SNRNP70, NRP1, PTPRA, AAAS, ODF2, RSL24D1, GET1, DCC, PDS5A, PPP1R18, IPO5, HNRNPD, SHC1, ENPP2, ACADVL, NAA38, RPN2, CALM1, MINK1, TTYH1, MYL6, HSPD1, EIF3A, GPBP1, HARS1, TOM1, DDX3X, MRPL21, ADIPOR1, COL5A1, RAB5B, PHC1, FAM219B, CAPN2, B4GALT2, FOXP4, OLA1, LENG8, MRPS21, ROBO3, FXYD7, ASS1, FLNC, PAPOLA, CEP41, SNX6, UBR1, TNNI3, TMEM258, RSF1, CKAP5, U2AF2, PPP1R7, PPIH, ERCC5, FOXP1, HAX1, GNL3, GLIPR2, MGAT4B, HES4, SFSWAP, CTDSP2, CLDND1, CDK14, DENND2A, COL3A1, LGALS3BP, PCBP4, SCRIB, NME4, FLNA, PIP4K2B, PHF14, TUBGCP2, GAR1, TENM3, PIN4, NEDD8, APTX, CBY1, MYL6B, XPO7, ANAPC11, ACSL3, PUM1, OPA1, FAHD2A, SURF2, EEF2, POLR3GL, CEMIP2, WDR59, PTPRM, NUP160, KIF22, SEC11C, PABPC4, UBR3, MORF4L2, GOLGA4, ADGRG1, MMP15, PACS2, SKIL, SYVN1, FASTK, PLXNA3, HSPA9, LETMD1, CMTR1, TNIK, RANBP3, EIF3I, FCHSD1, BDP1, RING1, ADAMTS3, FIBP, SMG7, CSE1L, CNTN2, RHOA, ADAM9, H2AZ2, PPP1R1A, AEBP1, TSPAN4, UBXN4, GNAI2, EIF1AY, CAMKV, USO1, VPS52, UBE2T, NOSIP, RBX1, STOML2, UBAP2L, UPF1, SRRT, FIP1L1, GART, ZMAT5, PES1, CETN2, RBM8A, USP7, LRCH3, MAPKAPK5, RPL35, FLYWCH2, DDX3Y, ATXN2, HECTD4, SUMO1, DARS1, SF3B6, PYGB, RPS8, GPSM2, ARL3, KREMEN1, PPIE, KYAT3, FEZ2, SNX25, HNRNPA2B1, TMEM231, PEX19, PHLDB1, IDH3G, PKM, PSME1, SDR39U1, IDH3B, PLOD3, STUB1, TCF4, RNF145, SFXN1, SMPD4, HADH, PPP1R37, KCNQ2, CAPN5, CDC123, NEMF, ZWINT, ZNF3, RALY, MMS19, INCENP, ZMAT2, NAP1L1, ATP2B4, PFKP, IST1, MTSS2, CAPNS1, LYPLA1, COPS3, SLC25A1, MANF, BSDC1, MIA3, SPG7, HNRNPC, AGBL5, SEC24C, TENM2, KRT10, ATP5MC2, ACYP1, UBE2I, SCARB1, DVL3, COPA, SF3B1, RERE, IMMT, RBM5, TBC1D9, FOCAD, DCTN1, UBA1, ENO1, LAPTM4A, LSM4, TAF6, MRPS15, ELOC, BCR, SSBP1, SUCLG1, ZFR, WDR48, PRRC2A, KAT6A, MDM2, TRIM45, KDM5C, PRKCSH, ANLN, TCEAL9, HSD17B4, STAT3, NSUN2, HMGCR, IGFBP2, WBP1, CYFIP2, RAB8A, PRRC2C, MAP1B, SRSF1, GDAP1, SLC25A3, NAE1, PSEN1, TRMT11, GABARAP, GANAB, NDUFB7, CAST, CANX, ELP1, LRPPRC, TUFM, USP48, VEGFB, CTNNB1, LPIN2, GPX4, TATDN1, ANKRD42, SSBP2, TOMM40L, CSTPP1, UQCR10, KLF7, DCLK2, GMFB, HDAC2, MKRN1, PDPN, ENTREP3, IFT81, TXN2, SMARCC2, RPS3, LGMN, UBL5, SNRPB2, LRRC28, PIH1D1, SSR2, ENKD1, TTLL5, TMEM9, BAZ1B, TNKS, ZCCHC17, PTK7, PTDSS1, AURKB, BAIAP2, BSG, PPIG, AMOT, PPIA, CUTA, TKT, HDLBP, PTP4A2, EFS, PSMC3IP, SPA17, WIPF2, NUCLEOLIN, HDAC6, GRHPR, STARD3, LOXL3, RPS4Y1, RPL18A, ARL6IP4, WLS, SART3, LIFR, STMN1, MTIF2, CARHSP1, FUBP1, DDX1, SHF, DNAJC7, NDUFS6, MAGED2, TACC2, PSMA6, CCT6A, GNAS, FBXO21, ARHGDIA, FAM149B1, NAGA, YBEY, BFAR, CIRBP, ANKRD6, TMEM131, USP22, GARS1, EIF2S3, GRINA, ABHD3, ARHGEF12, COX7A2L, FAM171A2, TSPAN6, AK6, PTPN13, BBX, STAMBP, TFRC, RPL11, RFC5, IPO9, NT5DC2, SNF8, CBARP, TRRAP, COL9A1, TNFRSF10B, CCDC90B, TIA1, CNOT1, TLE1, TOP2A, REPS1, BZW2, AUTS2, CINP, SYMPK, CFL2, ZDHHC4, GRAMD4, CXXC1, PPP1CC, RPSA, POR, PRP4K, TRO, EVL, LSM2, SNRNP200, DHPS, RUFY3, CELSR3, RPL14, ZMIZ1, RPLP0, ACSS2, FAM219A, XRCC6, ALDH7A1, STAU1, SYT11, IMMP1L, SOD2, SMARCA4, MAPK10, NFS1, SLC22A17, CNPY3, DCAF11, MBD5, SNX17, MGST1, LSS, MAPRE1, TBC1D20, POMT1, SLC41A3, RPL41, TMEM8B, TBCD, FAM50A, CHMP1A, RPS20, SEPTIN11, COL11A1, MAPKAPK2, ABHD12, LRCH2, PLAGL1, ZMYM3, UQCRH, TMEM230, AGTPBP1, UFSP2, BTBD2, DTX4, MICU1, TSPAN17, GAPVD1, RPS3A, APPL2, SLIRP, IFITM1, THRAP3, DDX56, KHSRP, COX20, GLUD1, CASKIN1, RSKR, IGDCC3, KAT6B, UBE2K, UNC13B, MAU2, TPRKB, GIGYF1, CCDC124, RPL21, PHPT1, CBX1, PHKB, SEC63, GRIPAP1, MEIS3, BRD7, NOP56, OBSL1, ABHD10, SAE1, SSBP4, ITGB1BP1, CTNNA1, YTHDF1, SORT1, THOC1, CIZ1, STT3A, AKAP8L, BACC1, XYLT1, SNRPE, CDC42SE2, SMARCC1, FCHO1, PTPRF, PSMC3, EMD, BOD1, IGFBPL1, AMPH, NPC1, HNRNPA1, NPEPPS, PGD, PARP1, MRPL55
Column: leung_etal_sup_tables-s1-s9_ddad002.xlsx-Supplementary_Table_S5-rMATS-Unnamed_12
Caption: reads, allowing for both downstream differential gene expression and DTU analysis (Fig. 1B and **Supplementary Material, Table S1**)  Click here for additional data file

Genes (907): PTBP1, TRIM24, PRMT2, MAEA, FANCA, CHN1, YES1, VPS72, INPP5F, LSM14B, GSR, RBM23, TPM1, GPR108, SCFD1, DCC, ERCC1, TMEM38B, RAD23B, VEGFA, RAB5B, DDX50, RBM6, APEH, LRIG1, IGSF9, MED15, ACO2, HYCC1, HSD17B12, TBCE, HERC4, SOBP, UBXN7, SUMF2, NUCKS1, TPD52L2, PIGP, ZNF346, XPNPEP1, ILK, MAVS, SCP2, ZMAT4, TOM1L1, FBXL20, PLXDC2, PDK1, ODF2L, ARL1, NDUFC1, MRPS18C, HJURP, PRKAB2, CIMAP3, EIF3I, TRIT1, GALT, RPL26, NUP43, ZFAND3, UBE2Q2, RIMS3, NARF, MRPL45, NTM, TIMMDC1, PABPC1, TBC1D9B, AP3S1, ARMH4, NUCLEOLIN, TMX3, CTSC, DDAH2, CFAP36, FAM177A1, SNAP91, LRPPRC, GSS, CHID1, CSPP1, MVK, UXS1, FUBP3, PACS2, SUGP1, TPM3, PPP1R12A, ADGRL3, DPM1, MTDH, CRTC3, CPT1C, CABIN1, CRLS1, CD46, HAUS1, CCNY, YIPF2, PC, SERPING1, CALCOCO1, MTA3, LTAP1, ALKBH3, MPDU1, PNKP, KIF21A, EML2, RNF181, ELOC, HSPE1, SEC11A, RFX4, HNRNPA1, ABHD12, SNRPN, IFT122, MSI2, MARCHF5, QKI, DNAJC10, EXOSC1, COP1, NFYC, PTK2, CENPH, TCEA1, CNDP2, SNAP25, MUC1, ZNF692, GPSM2, GPCPD1, EIF4A1, MACF1, RFC2, ARPP19, G3BP2, CAMK2G, DLG1, PARD3, PLOD1, COX10, SGCE, TMEM116, SSBP2, DCLK2, PLEKHA5, KCTD10, ADAM9, GDAP1, SCAMP1, SLC25A23, ZNF608, NUP58, SMIM7, TPP2, CCAR1, BCL7B, FBXL2, ECI2, IFT38, TBCD, SNX19, TMTC4, ODF2, COPE, DIAPH3, TOR1AIP1, LYPLA2, SDK2, RNF4, RBBP8, MTA1, RAD50, PYCR1, TRIQK, HNRNPD, ERGIC3, LETMD1, RCOR3, SEC16A, MAN2B1, TET1, KTN1, RALB, NT5C3B, MED17, ACAA1, MTRES1, DAP3, HEXA, YEATS2, SPG21, RBBP7, CD164, APP, MTCH2, IPO5, TCF12, ATF7IP, MSH6, RPRD2, HMGN2, SMARCC1, BKGD, CEP192, KIF23, USP25, CNOT2, AAK1, TRIO, DEF8, LZTR1, GTF2H3, CENPN, PIGQ, ECE1, CLASP2, TGFB1I1, MFSD2A, COPS7B, EPB41L3, ZBTB35, FAM162A, ZNF106, SLC35B2, CHKA, MAP2K5, WNK2, HIVEP1, SLC22A17, DLG3, LYPLA1, IGF2BP2, HMGCS1, WDR45B, KMT5B, RPAIN, VPS26A, RPL14, TARBP1, DTX4, FBRS, RAP1B, RNPEP, RPL36A, PDXK, UQCRH, TPD52, FXYD6-FXYD2, R3HDM1, NDUFS2, RPS3, D2HGDH, FEZ2, UPF3A, MARK1, SLC71A2, HMGN3, CSNK2A2, RPL8, EIF4G3, PTPRM, TUT4, SNRPE, COQ9, SNX17, COPZ1, CNOT10, BCL7A, MAPK8, PTMA, AKAP8L, CTDSP2, APTX, SUZ12, FBRSL1, CLIP2, CASK, AATF, SEC31A, ATP2C1, SHROOM3, HMGN1, PCID2, CHD2, SRP54, RASA3, COL11A1, POLDIP3, ERBB4, EWSR1, NGLY1, LIG1, MEIS3, CMIP, HSPE1-MOB4, AUTS2, VRK1, INTS10, AMBRA1, SRGAP1, PLOD2, SAFB2, CALU, ANP32E, NEDD8-MDP1, ASAP1, RBM39, DPH5, USP28, TMX2, UBXN11, SETBP1, BSCL2, KCNAB3, SCUBE2, NMU, CYRIB, MYCBP2, SMARCA2, BTAF1, VPS53, P4HA1, PITPNC1, PPA2, EIF3K, DENND5A, SMARCE1, PCCB, DNM2, KIF1B, RFX2, SEMA6A, POMT2, CS, UNC13B, USB1, CTDSPL2, MIB2, KIAA0319L, XPO1, SRCAP, PMVK, CAPRIN1, CACHD1, HM13, SYNJ2BP-COX16, FDPS, SPIRE1, SLIT1, EIF4B, MPDZ, IARS1, ANAPC16, EFR3B, EMC7, DZIP3, USP9Y, HNRNPH1, NOTCH1, LIMCH1, DBNL, RABEP1, OSBPL1A, ACYP1, MOCS2, SEC24B, FXYD6, POLK, SPG11, NDUFA7, TM7SF2, ACP1, RPLP0, PPP1R1A, ITGB5, CCDC90B, SCAP, VAPB, LMBR1, APBA2, SYMPK, KIF5B, EPRS1, PSMD1, STK26, EIF3H, RAB4B, MTHFD2, RPE, P4HB, IFTAP, DGKZ, HACE1, NSMF, CERS4, ADAMTS7, ZC3H14, PRKRIP1, DDX3X, SMAP1, NONO, OPA1, SIPA1L2, TTYH3, PARK7, PTGES3L-AARSD1, CCP110, WLS, DCP1A, C2CD5, TJP2, SAXO6, GPHN, NF1, SMARCD1, GALNT10, ASPH, TRPT1, SSBP3, YIPF4, PSMA4, RMDN3, BLTP2, ADGRL2, PFDN5, HAX1, EIF2A, TFDP2, LSM14A, PTPN12, RUFY3, TMEM14C, PPHLN1, NDUFA5, TSPAN18, ADCK2, POMT1, KDM4B, PACC1, DDX5, SIN3A, CEP290, GPALPP1, BBS7, PITPNA, ME2, CTIF, ITGA6, IST1, FASTKD1, NCAPD2, ROBO1, LCMT1, MYEF2, LMBRD1, IFI27L1, FCHO1, YBX1, RPS21, PFKP, RBM5, PRPF6, WNK1, RPL18A, LRP8, BTRC, CCM2, ELP2, RALY, MRNIP, YY1AP1, CTBP2, CPXM1, PTPRZ1, UBXN2B, CUX1, P3H4, RPS6KC1, DMXL2, CFAP263, MRPL48, CDK19, ABCD3, TBC1D5, SLC25A3, POLR3GL, ATP2B4, CELF2, PDLIM7, FCHSD1, PREPL, MSANTD3-TMEFF1, TSNAX, TUBGCP2, RHOA, NAP1L1, CDK5RAP2, RAP1GDS1, LARGE1, POLR2G, TCTN3, GEMIN2, PLAGL1, NDE1, EPB41, KDM5D, TIMM50, TMEM147, ATRN, LTBP4, TCF3, MEGF8, QARS1, FAM184A, RBM27, GPN1, RELA, MARCHF7, LDHA, AGFG1, MBNL1, COQ8B, NUP50, CFAP298-TCP10L, RPS3A, SCARB2, BARD1, DST, RAB18, ST3GAL3, MAP9, HNRNPU, ALDH7A1, FYN, RAB6A, EEF2, DHDDS, NTRK2, SUGP2, CACNB3, TFRC, ADAM15, NAV2, HDAC5, TRAPPC9, HTRA2, RPL12, ANXA2, PREX1, PQBP1, ALG8, DLGAP4, GATAD2A, VEZT, EEF1D, ARF4, PALLD, DGUOK, CAPRIN2, AFF1, ANKRD6, METAP2, DRC4, PDCL, TPRA1, NDUFA8, ALG9, SSBP4, TFDP1, TMEM259, HSPD1, MDM2, MYL6, NUP85, GNB1, SENP7, PMS1, WASHC3, LIMK2, SNURF, MEIS2, PAX6, TPM2, DIABLO, DCTN6, ACTN4, APPL2, HDDC2, PSME3, XIAP, THRAP3, MATR3, PDCD6, PBX1, SNX1, BBS2, SNX14, ACAD8, SPIN1, MSI1, DNER, NUTF2, ZSWIM6, CSNK1D, CCDC93, RYK, STRADA, BMP7, CANX, FGFR3, WSB1, ATP6AP1, ATF2, GPI, CPSF4, HNRNPA2B1, HARS1, PAK1, NDUFS1, STAU2, CDH13, FIG4, ASCC2, PTGES3, MTX2, ABI1, NCOR1, GLOD4, SRGAP3, HBS1L, FOXP1, RPSA, NAPB, PCNP, FNBP1L, COMMD6, TLK1, PPP3CB, WDR44, TBC1D20, EDIL3, HECTD2, SNX5, SLC71A1, RSRC1, HNRNPA3, DDX52, ZNF532, METTL26, GCSH, MADD, TMEM94, MAP4, SLMAP, VAV2, PHF20, SHF, NXPE3, ISYNA1, DENND2A, NIPBL, CARD8, TERF1, MAPK14, G3BP1, RPS19, MLH1, ILRUN, PFKM, RPL17-C18orf32, HDAC8, MACROH2A2, SLC2A4RG, DET1, TLK2, COPS3, NASP, ABCD4, MDC1, DGCR2, RANGAP1, BCL2L13, PSMD4, RBFA, DYNC1H1, ABI2, LUC7L, JARID2, COL18A1, GUSB, TOP6BL, MED13L, FGFR2, EPB41L2, TSPAN3, PLXNB1, CAST, MAST2, TEAD2, RPL17, PTPA, FLNA, MEAF6, PDSS2, NCKAP5, SORBS2, PTPRF, PPFIA4, MTHFR, AKIRIN1, AMPH, TCTN1, DNM1L, NOP56, TIMM23, NUBP1, SF1, NPC1, TCF7L2, CCDC88A, GNAS, ANKRD54, BAG6, SNW1, GBF1, YME1L1, TPGS2, ATXN3, SLC30A6, HNRNPM, MACROH2A1, EP300, MARS1, ABAT, VCAN, RABL2B, KHDRBS2, TXLNA, NUP54, CTNND1, RANBP3, CSNK2A1, RUVBL2, ZNF512, PRMT5, PBRM1, P4HA2, RABGAP1, MARK3, DNM1, FLOT2, CIZ1, AHI1, BSDC1, AGER, VLDLR, CDYL, MLLT1, FNBP1, TASOR, DMAC2, LDLR, MBOAT2, CASTOR2, DEAF1, TTC23, DNAL1, PIAS4, AGPAT5, SFI1, ADSL, LEF1, PPIL3, PAM, AGAP1, EXOSC10, MPV17, FGFR1, FLOT1, LONP1, COPA, WDFY1, SPAST, RPL37A, DRAM2, BRPF3, ENO1, TNPO1, SEPTIN2, TTYH1, ADGRB2, GSTK1, EFCAB7, GSK3B, CEMIP2, CIAPIN1, DNMT1, PI4KB, ECD, PCBP2, ATG3, MTHFD1, DYNC1LI2, ALDOA, FAT1, PKM, MFF, PIGT, EXT2, HMG20B, RNASEH2B, PRPSAP2, MAGED1, STXBP3, ETFA, DHX35, NUDT9, PHF21A, PHF1, ASCC1, ARL3, MAP2, ARID1B, PPFIBP1, GSTA4, UNKL, WBP4, UBE2C, POGLUT2, MBD1, SKA2, ZNF521, ATP6V0A1, UFSP2, CCDC117, USP33, TM9SF2, MAP4K4, NAA16, ARHGEF9, TEAD3, PHC3, SLC39A9, DTD1, COPS8, GIT2, ASMTL, DYM, NKAIN1, RPN2, PAN3, FBLN1, DARS1, PHTF1, BPNT1, PPP2R5C, RHEB, BIN1, CRELD1, MAPKAPK5, ARIH2, CHP1, USP34, RAB1A, CNOT8, CKLF, ANK2, CELF5, ASAH1, MDM4, SLC9D1, NBR1, KANSL3, B4GALT4, ERMARD, LARS1, ITCH, LUC7L3, RPS6, AASS, WASF3, DDX6, NAA60, PTPN13, USP14, ELAPOR1, SH3GLB2, ARHGAP12, TNNT1, TMEM14B, FAM20C, MAPKAP1, PANK3, ARPC4-TTLL3, UBL7, DEK, ZMYND8, MAPK10, SEC23IP, BUD23, ELOVL5, TLE4
Column: leung_etal_sup_tables-s1-s9_ddad002.xlsx-Supplementary_Table_S5-rMATS-Unnamed_43
Caption: reads, allowing for both downstream differential gene expression and DTU analysis (Fig. 1B and **Supplementary Material, Table S1**)  Click here for additional data file

Paper: PMC10162432 (part 1 of 2)
